Gene lists read by software from the paper's tables and supplementary files (Rummagene). Names were converted to human gene symbols, whatever the organism studied; row order is not kept.

Genes (90): FERMT3, THPO, PIGA, FGG, F8, MYH9, SERPINF2, F13A1, STIM1, TBXA2R, VPS33B, FLNA, NBEAL2, SLFN14, ABCG5, ITGA2B, PLAU, FYB1, HPS4, GATA1, SERPINE1, HOXA11, F10, MPL, BLOC1S3, KDSR, ITGB3, HPS6, F13B, GGCX, MCFD2, ACTN1, PROS1, CYCS, SERPIND1, F9, SERPINC1, DTNBP1, HPS3, TUBB1, ETV6, ANO6, DIAPH1, TBXAS1, RUNX1, PROC, PLA2G4A, PLG, F2, WAS, ARPC1B, FGB, HPS1, FLI1, KNG1, F12, AP3B1, ADAMTS13, ABCG8, F11, STXBP2, CDC42, ANKRD26, MECOM, LMAN1, RBM8A, GP6, NBEA, VWF, THBD, VKORC1, SRC, GP1BB, F7, RASGRP2, LYST, BLOC1S6, GP9, VIPAS39, GNE, HRG, AP3D1, FGA, F5, HPS5, MPIG6B, ACTB, GFI1B, GP1BA, P2RY12
Column: JTH-17-1253-s001.xlsx-TIER1-STRICT-Gene_symbol_HGNC; JTH-17-1253.nxml--Gene_symbol
Caption: and are causally implicated in BTPD (Table 1; for the full version, see Table **S1**)  Click here for additional data file

Paper: PMC6852472
